Gene lists read by software from the paper's tables and supplementary files (Rummagene). Names were converted to human gene symbols, whatever the organism studied; row order is not kept.

Genes (1943): AACS, ABCB4, ABCB9, ABCC4, ABCG1, ABHD16B, ABLIM2, ABO, ABTB3, ACACA, ACADL, ACAN, ACAP1, ACAP3, ACHE, ACO1, ACOX3, ACP7, ACTL7B, ACTN2, ACTR1A, ACTR3B, ACTRT2, ACVR2A, ADAM2, ADAM23, ADAM33, ADAM9, ADAMTS14, ADAMTS16, ADAMTS18, ADAMTS19, ADAMTS2, ADAMTS3, ADAMTS7, ADAMTS8, ADAMTS9, ADAMTSL1, ADAMTSL5, ADARB2, ADCYAP1, ADCYAP1R1, ADGRA1, ADGRB1, ADGRB3, ADGRD1, ADGRG2, ADGRG7, ADGRL2, ADGRL3, ADGRL4, ADGRV1, ADRA1D, ADRB3, AFF1, AFF2, AFF3, AGAP2, AGBL1, AGBL4, AGTPBP1, AHNAK, AHR, AHRR, AJAP1, AKAP12, AKR1D1, ALDH1A3, ALG10, ALG10B, ALK, ALKAL1, ALKAL2, ALLC, ALOX5, ALPG, ALPK2, AMER2, AMN, AMN1, AMPH, AMZ1, ANGPT1, ANGPTL4, ANK1, ANKFY1, ANKRD24, ANKRD28, ANKRD29, ANKRD30BL, ANKRD34B, ANKRD34C, ANKRD40CL, ANKS1B, ANO1, ANO3, ANO4, ANOS1, ANPEP, ANXA1, AP1S3, AP3S1, APBA2, APBB2, APCDD1L, APP, AQP3, AR, ARAP2, ARFIP1, ARHGAP18, ARHGAP22, ARHGAP23, ARHGAP26, ARHGAP29, ARHGAP36, ARHGAP45, ARHGAP6, ARHGAP9, ARHGEF1, ARHGEF16, ARHGEF3, ARHGEF40, ARHGEF7, ARID3A, ARID5B, ARL4A, ARL5A, ARMC8, ARPP21, ARRDC4, ARSG, ARX, ASB18, ASB9, ASIC2, ASIC4, ASIP, ASPDH, ASTN1, ASXL3, ATAD2, ATCAY, ATF3, ATG101, ATG5, ATL3, ATOH8, ATP11B, ATP1A2, ATP1A3, ATP1B2, ATP23, ATP2B3, ATP6V1E2, ATP8A1, ATP8B3, ATPSCKMT, ATRX, ATXN7L1, AUTS2, AVP, AXL, B4GALNT2, B4GALNT3, B4GALT1, B4GALT5, BAHCC1, BAHD1, BARHL1, BARX1, BASP1, BATF, BAZ1B, BCAT1, BCHE, BCL11A, BCL11B, BCOR, BDNF, BEGAIN, BET1, BHLHA9, BHLHE22, BHLHE23, BICD1, BIRC3, BIRC5, BLK, BMAL1, BMF, BMI1, BMP2, BMP3, BMP4, BMP6, BMPER, BMS1, BNC1, BOC, BOK, BOLL, BRD4, BRINP1, BRSK2, BST2, BSX, BTBD1, BTBD17, BTBD3, BTNL9, BUD13, BZW1, C11orf96, C12orf42, C14orf180, C19orf25, C19orf81, C1QL1, C1QL2, C1QL3, C2orf68, C2orf76, C3orf70, C4orf51, C6, C6orf58, C8orf34, C8orf88, C9orf152, C9orf50, CA1, CA10, CA12, CA2, CABP7, CACHD1, CACNA1A, CACNA1E, CACNA1G, CACNA2D1, CACNA2D3, CACNG2, CACNG6, CACNG7, CACNG8, CADPS, CALB1, CALCR, CALN1, CALY, CAMK1G, CAMK2N2, CAMK4, CAMKK2, CAMTA1, CAPN14, CARMIL1, CATSPERZ, CAV2, CBFA2T2, CBLN2, CBLN4, CBX4, CBX7, CBX8, CBY3, CCBE1, CCDC106, CCDC158, CCDC170, CCDC177, CCDC39, CCDC54, CCDC57, CCDC90B, CCKBR, CCL5, CCN5, CCND1, CCND2, CCNL1, CCNP, CCSER1, CCSER2, CD163L1, CD1D, CD34, CD36, CD93, CDC27, CDC37, CDCA2, CDH11, CDH13, CDH2, CDH20, CDH22, CDH23, CDH6, CDHR1, CDK14, CDK17, CDK19, CDK3, CDK5R1, CDK5R2, CDK5RAP2, CDK6, CDKAL1, CDKN2A, CDKN2AIP, CDS2, CDX2, CEACAM21, CELF2, CELF3, CELF4, CELF5, CENPC, CENPN, CEP120, CEP128, CEP170B, CEP44, CERKL, CFAP20DC, CFAP251, CFAP299, CFAP418, CFAP77, CGAS, CHAT, CHCT1, CHD5, CHD6, CHKA, CHL1, CHMP6, CHODL, CHRDL2, CHRM3, CHRM4, CHRM5, CHRNA3, CHRNA7, CHRND, CHST8, CHST9, CHSY1, CHSY3, CIMAP1D, CITED1, CITED2, CLDN25, CLDN8, CLEC2L, CLEC4G, CLSTN2, CLVS1, CLXN, CMTM4, CNMD, CNR1, CNR2, CNRIP1, CNST, CNTFR, CNTN3, CNTN4, CNTN5, CNTNAP2, CNTNAP5, COL11A1, COL12A1, COL15A1, COL19A1, COL1A1, COL1A2, COL24A1, COL25A1, COL2A1, COL4A1, COL4A2, COL5A1, COL5A3, COL6A3, COL6A5, COL6A6, COL9A3, COMP, COPB1, COPS9, COPZ2, CORIN, CORO2A, CORO2B, CORO6, COX18, COX6B2, CPA1, CPEB1, CPLX2, CPNE8, CPXM2, CPZ, CR1, CR2, CRABP1, CRACD, CRB2, CREB5, CRHBP, CRLF1, CSK, CSMD1, CSMD2, CSMD3, CST6, CTDP1, CTDSP1, CTHRC1, CTNNA2, CTNND2, CUX1, CUX2, CWC22, CWH43, CXCL12, CXCL13, CXCR4, CXXC5, CYB5A, CYB5R4, CYP24A1, CYP26A1, CYP26B1, CYP27B1, CYP27C1, CYP2E1, CYP2S1, CYP4F22, DAAM1, DAB1, DAB2, DAGLA, DAOA, DBH, DBX1, DBX2, DCAF11, DCC, DCHS1, DCST1, DDIT3, DDX31, DEAF1, DECR1, DEDD2, DENND1A, DENND1B, DENND4C, DERL1, DESI2, DGCR6, DGKI, DGKK, DGKZ, DHH, DHX35, DIO3, DIP2B, DIPK1C, DISC1, DISP1, DISP3, DKK2, DKK3, DLC1, DLG2, DLGAP2, DLGAP3, DLGAP4, DLK1, DLK2, DLL1, DLX1, DLX4, DMGDH, DMKN, DMRT3, DNAAF3, DNAJC22, DNAJC28, DNAL1, DNASE2B, DNER, DOC2B, DOCK1, DORIP1, DPF1, DPF3, DPP10, DPP6, DPYSL2, DPYSL3, DPYSL5, DRC5, DRD2, DRGX, DSCAML1, DSE, DSG4, DSN1, DTNA, DUOX2, DUSP26, DUSP29, DUSP6, DUSP9, DYNC1I1, DYNLRB1, DYRK1A, E2F4, EBF1, EBF2, EBF3, ECE1, EDN3, EDNRB, EEF1A1, EEF1D, EFCAB12, EFCC1, EFHD1, EFNA3, EFNA5, EFR3A, EGFLAM, EGFR, EGR2, EGR4, EHD1, ELANE, ELAVL2, ELAVL3, ELAVL4, ELFN1, ELL, ELL2, ELMOD1, ELOVL3, ELOVL7, EMB, EMILIN2, EMILIN3, EMP2, EN1, EN2, ENDOV, ENGASE, ENOX1, ENPP5, ENPP7, ENTREP1, EOMES, EPB41L4A, EPB41L4B, EPHA3, EPHA4, EPHA5, EPHA7, EPHB1, EPM2A, EPO, EPOP, EPS8, ERBB4, ERC1, ERCC1, ERICH3, ERN1, ESPN, ESR1, ESRRB, ESRRG, ESX1, ETAA1, ETF1, ETNK1, ETNPPL, ETS1, EWSR1, EXOC3L2, EXT1, EYA2, FAH, FAM107A, FAM107B, FAM163A, FAM181B, FAM184A, FAM20A, FAM43B, FAM76B, FAM78A, FASN, FAT3, FAXDC2, FBN2, FBXL13, FBXO46, FBXO7, FBXW11, FCAR, FCRLB, FEZF1, FEZF2, FGD4, FGF10, FGF12, FGF14, FGF2, FGF20, FGF3, FGF4, FGF5, FGF8, FGF9, FGFBP1, FGGY, FHDC1, FHL2, FIBCD1, FIBIN, FIGN, FILIP1L, FKBP5, FKBP6, FLI1, FLRT2, FLT1, FLT3, FLT4, FMNL1, FNDC1, FNDC3B, FOCAD, FOXA2, FOXA3, FOXC1, FOXD2, FOXD4L1, FOXD4L5, FOXE1, FOXE3, FOXF1, FOXF2, FOXI3, FOXJ1, FOXN3, FOXP2, FREM3, FRMD4A, FRMD4B, FRMPD4, FSCN1, FSHR, FSTL3, FTMT, FZD1, FZD5, GAB3, GAB4, GABBR2, GABRA1, GABRA2, GABRB2, GABRD, GAL, GALC, GALNT13, GALNT17, GALNT9, GALR1, GALR2, GARIN5A, GARIN6, GAS2, GATA3, GATA5, GBE1, GBF1, GBX1, GBX2, GCGR, GCM1, GDAP1, GDF10, GDF7, GDNF, GFRA2, GFRA4, GGCX, GHR, GHRHR, GHSR, GIP, GJA1, GJA10, GJC1, GJD2, GLB1, GLB1L2, GLB1L3, GLI4, GLIPR2, GLIS3, GLRA1, GLRA2, GLRA3, GLRB, GLT1D1, GLYATL3, GMPPA, GNA12, GNAI1, GNAL, GNAS, GNG11, GNLY, GOLGA4, GP6, GPAM, GPATCH2L, GPD2, GPM6A, GPR101, GPR132, GPR139, GPR176, GPR179, GPR26, GPR32, GPR4, GPR6, GPR63, GPR83, GPR88, GPRC5B, GPRIN3, GRAMD2A, GRB10, GREM1, GRHL2, GRHL3, GRIA1, GRID1, GRID2, GRID2IP, GRIK1, GRIK2, GRIK3, GRIK4, GRIN1, GRIN2B, GRIN2C, GRIN3A, GRIN3B, GRIP1, GRK3, GRM7, GRM8, GRP, GRXCR2, GSC2, GSG1L, GSPT2, GSX1, GSX2, GTPBP10, GXYLT1, H2BC11, HAND1, HAND2, HAPLN1, HAPLN2, HAS2, HCK, HCN4, HDAC9, HECW1, HECW2, HELT, HERC3, HES2, HES3, HES6, HEY2, HFM1, HHLA1, HIF3A, HIPK3, HLA-E, HMCN1, HMG20A, HMGA2, HMX1, HMX2, HMX3, HNF1B, HNRNPD, HNRNPR, HOMER2, HOXA9, HOXB6, HOXB7, HOXB8, HOXB9, HOXC13, HOXD11, HPCA, HPSE2, HR, HRH1, HRH2, HRK, HRNR, HS3ST3A1, HS3ST3B1, HS3ST4, HS3ST5, HS3ST6, HS6ST1, HS6ST3, HSPA12A, HSPA8, HTR1B, HTR1E, HTR1F, HTR7, HTRA1, HYLS1, ICAM5, ICOSLG, IFFO2, IFITM10, IFNA2, IFNK, IGDCC4, IGF1, IGF1R, IGF2, IGF2BP1, IGF2BP3, IGFL4, IGSF10, IKZF1, IL10RB, IL11, IL12RB1, IL19, IL20RA, IMPG1, INPP5A, INSC, INSIG2, INSRR, INSYN2B, IP6K3, IPO8, IQGAP1, IQUB, IRF4, IRS1, IRS2, IRX1, IRX4, ISG20, ISL1, ISM1, ITGA4, ITGA8, ITGAM, ITGAV, ITGB2, ITGBL1, ITIH5, ITPR2, JAG1, JAM2, JARID2, JPH3, JPH4, JTB, KANK1, KANK3, KANK4, KBTBD11, KCMF1, KCNA1, KCNA2, KCNA3, KCNA6, KCNA7, KCNAB1, KCNB2, KCNC2, KCNC3, KCND2, KCNE4, KCNF1, KCNG1, KCNG2, KCNH1, KCNH3, KCNH5, KCNH8, KCNIP4, KCNJ15, KCNJ4, KCNJ6, KCNJ8, KCNK10, KCNK12, KCNK13, KCNK2, KCNK4, KCNK9, KCNMA1, KCNN1, KCNN2, KCNN3, KCNQ5, KCNS2, KCNT2, KCNV1, KDM4B, KDR, KIAA0825, KIAA1217, KIF26A, KIF26B, KIF4B, KIRREL1, KIRREL3, KISS1R, KLF14, KLF4, KLF9, KLHL13, KLHL14, KLHL30, KLHL31, KLK7, KLRC4-KLRK1, KNDC1, L3MBTL4, LAMA1, LANCL2, LARGE1, LBX1, LCP2, LDB3, LECT2, LEKR1, LGALS3BP, LGR5, LHCGR, LHFPL3, LHX1, LHX3, LHX5, LHX6, LHX8, LILRB5, LINGO2, LMBR1, LMF1, LMO1, LMO3, LMO7, LMTK3, LMX1B, LNX1, LPP, LRFN5, LRP4, LRRC32, LRRC38, LRRC3B, LRRC4B, LRRC69, LRRC7, LRRC71, LRRK2, LRRN3, LRRTM1, LRRTM4, LSM4, LTBP4, LTN1, LXN, LY6H, LYPD1, LYZL1, MACROD2, MADCAM1, MAF, MAFA, MAFB, MAGI2, MAL2, MAMDC2, MAN2A1, MAP2K3, MAP3K15, MAP3K20, MAP3K7, MAP4K4, MAP6, MAP7D1, MAP7D3, MARCKS, MAS1, MAST4, MB21D2, MBOAT1, MCOLN3, MCTP1, MCTP2, MDFIC, MECOM, MED12L, MED27, MED30, MEF2A, MEGF10, MEGF6, MEIOC, MEIOSIN, MEIS1, MEIS2, MEIS3, MEOX2, MERTK, MFSD2B, MFSD6, MGAT3, MGME1, MICAL2, MICALL2, MICU3, MINAR1, MIPOL1, MITF, MIXL1, MKI67, MKX, MLH1, MLPH, MMD2, MMEL1, MMP16, MMP17, MMP2, MMP9, MMRN2, MN1, MNMIP1, MOB1B, MOGAT3, MORN1, MOXD1, MPPED2, MRFAP1, MRM1, MRPL15, MRPL28, MSX1, MSX2, MTA1, MTFP1, MTHFS, MTIF3, MTMR2, MTSS1, MUC12, MYBPC1, MYCN, MYF6, MYH11, MYO16, MYO3B, MYOCD, MYOD1, MYOM2, N4BP3, NAGS, NALCN, NALF1, NAMPT, NAT16, NAV2, NAV3, NCAM1, NCAN, NCR2, NCS1, NDFIP1, NDNF, NDRG1, NDRG4, NDST3, NEDD1, NEDD9, NEGR1, NEK10, NEK6, NELL1, NELL2, NEURL1, NEUROD2, NEUROG1, NEUROG2, NEUROG3, NFASC, NFATC1, NFIB, NFIX, NGB, NGEF, NGF, NGFR, NHS, NHSL2, NID1, NIPAL4, NKAIN2, NKAIN3, NKX1-2, NKX2-2, NKX2-5, NKX3-2, NKX6-2, NLGN4X, NLRP6, NLRP8, NMD3, NMNAT2, NMT2, NOG, NOL4, NOS1, NOTUM, NOVA1, NPAS1, NPAS3, NPAS4, NPBWR1, NPFFR1, NPNT, NPPB, NPR1, NPR2, NPTX1, NPTX2, NPW, NPY1R, NPY5R, NR1H2, NR2E1, NR2F2, NR5A1, NRG1, NRG3, NRIP3, NRSN1, NRXN2, NRXN3, NSD3, NT5C1B-RDH14, NT5C2, NTM, NTN1, NTN4, NTNG1, NTNG2, NTRK1, NTRK3, NTSR1, NUAK1, NUDT16L1, NWD2, NXNL1, NXPH1, NXPH4, OC90, OCA2, OLFML2B, OLIG2, ONECUT1, ONECUT3, OPCML, OPRD1, OR10G7, OR2B11, OR2V1, OR4C46, OR6B3, ORC5, OSCAR, OSR1, OTOL1, OTOP2, OTOP3, OTOR, OTUB1, OTUD7B, OXR1, OXTR, PABPC3, PACRGL, PACS1, PACSIN1, PACSIN2, PALLD, PALM2AKAP2, PAM, PAPPA, PAPPA2, PARK7, PARM1, PARP11, PAX2, PAX4, PAX5, PAX6, PAX7, PBOV1, PCBP3, PCDH10, PCDH19, PCDH7, PCDH8, PCDH9, PCF11, PCSK1, PCSK2, PCSK5, PCYT1B, PDE10A, PDE2A, PDE3A, PDE4A, PDE4B, PDE4D, PDE5A, PDE6B, PDE8A, PDE9A, PDGFRA, PDLIM5, PDZD2, PDZRN3, PDZRN4, PEAK1, PEX10, PEX2, PEX5L, PFKFB1, PFKP, PGAP4, PGBD5, PGLYRP4, PHACTR3, PHB1, PHF14, PHF24, PHLDB2, PHOSPHO1, PHOX2B, PHYHIPL, PIANP, PIAS3, PID1, PIK3CD, PIK3R1, PIRT, PITX2, PKN2, PLA2G4A, PLA2G5, PLAAT5, PLAG1, PLCB1, PLCG2, PLCH1, PLCL1, PLD1, PLEKHG3, PLEKHG5, PLEKHG6, PLG, PLK5, PLP2, PLPPR3, PLXDC2, PLXNA4, PLXNC1, PLXND1, PMAIP1, PML, PMP22, PNCK, PNMA2, PNPLA5, POFUT2, POM121L12, POM121L2, POP4, POTEA, POU3F1, POU3F2, POU4F1, POU4F2, POU4F3, POU5F1B, PPARGC1A, PPFIA2, PPIAL4F, PPIC, PPM1N, PPP1R14C, PPP1R1B, PPP1R1C, PPP2R2C, PPP2R5C, PPP3CB, PPP6R3, PRDM10, PRDM12, PRDM13, PRDM5, PRDM6, PRDM8, PREP, PREX1, PRICKLE1, PRKAR2B, PRKCG, PRKCH, PRKCQ, PRKG1, PRKG2, PRMT8, PROK2, PROKR2, PROX1, PRPF18, PRR15L, PRR16, PRR18, PRR35, PRRX1, PRRX2, PRSS12, PRTG, PRTN3, PRXL2A, PSAT1, PSD, PSD2, PTCHD1, PTF1A, PTGDR, PTGER3, PTGR1, PTGS2, PTH1R, PTH2, PTH2R, PTHLH, PTN, PTPN5, PTPRD, PTPRJ, PTPRO, PTPRT, PTPRZ1, PUM2, PVALB, PXDN, PXMP2, PYDC1, PYGB, PYGO1, PYM1, QKI, QTMAN, R3HDM2, RAB11FIP1, RAB12, RAB20, RAB21, RABAC1, RAET1E, RALGAPA2, RALYL, RANBP3L, RASGRF1, RASGRP2, RASL10A, RASSF3, RAX, RBFOX1, RBFOX3, RBM47, RBMS1, RBMS3, RBP7, RBPJ, RCN1, RCSD1, REEP3, RELA, RELN, RERE, RESP18, RETREG1, RFESD, RFTN1, RFX4, RGMA, RGMB, RGS20, RGS6, RGS7, RHAG, RHOB, RHOBTB1, RHOQ, RIMBP2, RIMS1, RIMS2, RING1, RIPK2, RMI2, RNF103, RNF121, RNF138, RNF145, RNF180, RNF217, RNF220, RNF26, RNF39, ROBO1, ROBO2, ROBO3, ROCK1, ROR1, ROR2, RORA, RPH3AL, RPL17-C18orf32, RPP21, RPRML, RPS29, RPS6KA2, RPTOR, RRAD, RRAGC, RRP15, RSPO1, RSPO2, RSPO3, RTBDN, RTN1, RTN4RL1, RTN4RL2, RUBCNL, RUNX1T1, RUNX2, RXRA, RYBP, RYK, RYR2, RYR3, S1PR1, SACK1B, SALL3, SATB1, SATB2, SCAPER, SCGB3A1, SCGN, SCN1B, SCN9A, SCRT1, SDK1, SEC16B, SEC22C, SEC24D, SEC61G, SELENOP, SELENOV, SEMA3D, SEMA5A, SEMA5B, SEMA6D, SEMA7A, SESN1, SEZ6, SEZ6L, SFMBT2, SFRP5, SFSWAP, SGCD, SGCZ, SGK3, SH2D3C, SH3D19, SH3GL2, SH3PXD2B, SHANK1, SHC3, SHD, SHE, SHISA7, SHISA8, SHISA9, SHISAL1, SHISAL2B, SHOX2, SIGLEC14, SIGLEC6, SIGLEC8, SIPA1L2, SIX3, SKOR1, SLA, SLC12A7, SLC15A1, SLC15A4, SLC15A5, SLC16A12, SLC16A7, SLC17A6, SLC17A7, SLC17A9, SLC1A4, SLC1A6, SLC22A1, SLC22A15, SLC22A3, SLC22A31, SLC24A2, SLC24A4, SLC25A1, SLC25A13, SLC25A20, SLC25A33, SLC25A36, SLC26A3, SLC26A4, SLC26A5, SLC29A2, SLC30A1, SLC30A2, SLC30A3, SLC32A1, SLC34A2, SLC35B4, SLC35F1, SLC35F2, SLC35F4, SLC36A1, SLC38A2, SLC38A4, SLC43A1, SLC44A3, SLC45A1, SLC47A1, SLC4A7, SLC5A12, SLC5A8, SLC5A9, SLC6A1, SLC6A15, SLC6A2, SLC6A20, SLC71A1, SLC7A10, SLC7A14, SLC7A8, SLC8A1, SLC8A3, SLCO3A1, SLFN11, SLIT2, SLITRK4, SLITRK5, SLK, SMAD1, SMARCA1, SMARCD3, SMIM30, SMYD2, SNAI2, SNCAIP, SNCB, SNTG1, SNX19, SNX31, SNX33, SOD3, SORCS2, SORCS3, SORL1, SOX1, SOX14, SOX18, SOX2, SOX21, SOX3, SOX4, SOX5, SOX6, SOX8, SP8, SPAG6, SPATA18, SPATA31D1, SPATS1, SPDEF, SPHK1, SPHKAP, SPIDR, SPIN4, SPNS2, SPOCK1, SPON1, SPPL2B, SPRED1, SPRED2, SPSB1, SPSB4, SPTBN4, SPX, SRD5A2, SRPK2, SRRM3, SRXN1, SSTR2, SSTR5, ST6GALNAC2, ST6GALNAC5, ST8SIA2, ST8SIA3, ST8SIA4, STEAP4, STK3, STK39, STK4, STK40, STMN2, STMN4, STON2, STOX2, STUM, STX1B, STXBP6, SUGCT, SULF2, SUSD5, SV2C, SVEP1, SWAP70, SYBU, SYMPK, SYN2, SYN3, SYNDIG1, SYNE1, SYNGR2, SYNPR, SYNRG, SYPL2, SYT1, SYT12, SYT14, SYT3, SYT5, SYT6, TACC2, TACR1, TACR2, TAFA1, TAL1, TANC1, TANK, TBC1D1, TBC1D14, TBC1D16, TBC1D2, TBC1D4, TBCEL, TBK1, TBPL1, TBX20, TBX21, TBXT, TCERG1L, TCF21, TCF24, TCF3, TCF4, TCHH, TCIRG1, TDRD10, TEAD2, TENM2, TENM3, TENM4, TESC, TEX29, TEX9, TFAP2C, TFAP2D, TFEB, TFPI, TFPI2, TFR2, TG, TGFBR2, TGFBR3L, TGM2, THEM4, THNSL2, THOC5, THSD7A, THY1, TIGAR, TIMP3, TIPE3, TLCD4-RWDD3, TLE3, TLL1, TLR2, TM4SF1, TM6SF1, TMCC3, TMEFF2, TMEM100, TMEM108, TMEM125, TMEM130, TMEM132B, TMEM132D, TMEM132E, TMEM151A, TMEM151B, TMEM163, TMEM178A, TMEM178B, TMEM179, TMEM18, TMEM181, TMEM200A, TMEM200B, TMEM200C, TMEM204, TMEM215, TMEM217, TMEM221, TMEM233, TMEM33, TMEM59L, TMEM63C, TMEM72, TMEM74B, TMEM9, TMEM91, TMPRSS11F, TMTC3, TNFAIP2, TNFAIP8, TNFRSF11B, TNFSF11, TNFSF13B, TNNT1, TNS3, TNXB, TOM1L1, TOP1, TPBG, TPBGL, TPM1, TPRA1, TRABD2A, TRAF1, TRAF3IP2, TRH, TRHDE, TRIM17, TRIM33, TRIM58, TRIM67, TRIM71, TRIML1, TRIO, TRMT9B, TRPA1, TRPC3, TRPC4, TRPM3, TRPS1, TSHZ2, TSHZ3, TSKU, TSPAN11, TSPAN18, TSPAN8, TSPYL5, TTBK1, TTC1, TTC12, TTC34, TTC9B, TTI1, TTPA, TUT7, TWIST1, TWIST2, TXK, TXN2, TXNDC16, UBE2E1, UBE2E2, UBE2I, UBE2QL1, UBE3C, UBR1, UBR4, UCK2, UNC13A, UNC13C, UNC5C, UNC79, UNCX, UQCC2, UQCRFS1, URI1, USP29, USP42, UST, UTF1, UTP14C, UTRN, UTS2R, VAV3, VAX1, VCAN, VDAC1, VEGFC, VENTX, VGF, VGLL2, VGLL3, VIPR2, VPS13C, VPS37D, VRK2, VSTM2A, VSTM2B, VSX2, VWA5A, VXN, WDR11, WDR86, WIPF1, WNT1, WNT11, WNT16, WNT3A, WNT6, WNT7A, WSCD2, WWP1, XDH, XIRP2, XKR9, XYLT1, YPEL4, ZBED4, ZBTB10, ZBTB16, ZBTB46, ZBTB7B, ZBTB8A, ZCCHC7, ZEB1, ZEB2, ZFAND2A, ZFAT, ZFHX3, ZFP1, ZFPM2, ZFYVE28, ZHX2, ZIC1, ZIC2, ZIC3, ZIC4, ZIC5, ZNF12, ZNF215, ZNF24, ZNF341, ZNF384, ZNF423, ZNF469, ZNF507, ZNF516, ZNF521, ZNF536, ZNF563, ZNF589, ZNF703, ZNF706, ZNF707, ZNF711, ZNF716, ZNF718, ZNF804A, ZNF804B, ZNF92, ZNRF4, ZSCAN12, ZSWIM2, ZWINT, ZXDA
Column: oncotarget-07-81715-s002.xlsx-Sheet1-Unnamed_16
Caption: in abl cell with a median of 4,672 per cell line (Table 1 and **Supplementary Table S1**)

Paper: PMC5348424 (part 3 of 3)
